Paper: PMC11746935
Gene lists read by software from the paper's tables and supplementary files (Rummagene). Names were converted to human gene symbols, whatever the organism studied; row order is not kept.

Column: HEM3-9-e70069-s001.docx-1-GeneName
Genes (23): FLT3, PTPN11, CREBBP, SETD1A, IKZF1, TP53, JAK1, EBF1, NF1, EP300, JAK2, RB1, SH2B3, CRLF2, PAX5, BTG1, IL7R, NRAS, KRAS, JAK3, SETD2, ETV6, CDKN2A

Column: HEM3-9-e70069-s001.docx-3-Gene
Genes (19): IL7R, NF1, NRAS, SH2B3, IKZF1, KRAS, SETD2, EP300, RB1, CREBBP, PAX5, JAK2, CRLF2, FLT3, ETV6, EBF1, JAK1, SETD1A, PTPN11

Column: HEM3-9-e70069-s001.docx-4-Gene
Genes (10): JAK1, PTPN11, SH2B3, ETV6, EBF1, NRAS, CREBBP, IKZF1, SETD2, FLT3

Column: HEM3-9-e70069-s001.docx-5-Gene_pathway
Genes (19): FLT3, JAK1, RB1, SH2B3, BTG1, EBF1, IL7R, NRAS, ETV6, SETD2, JAK2, CREBBP, PAX5, KRAS, SETD1A, CRLF2, PTPN11, IKZF1, NF1
